Paper: PMC4009759
Source: Rummagene, which extracts columns of genes from supplementary tables. Genes are given as human symbols even where the study used another organism, and not in the table's order.

Column: biology-03-00205-s001.xls-DATA-GeneSymbol
Caption: Common plasma proteins were in the range >50 µg/mL as determined by other means (**Table S1**)  Supplementary Information (XLS, 20207 KB)  Click here for additional data file
Genes (301): FGG, CNDP1, BCR, KRT26, SERPINA6, CP, KRT9, SERPINA10, FGA, CAGE1, BCHE, SERPINA3, MAN1A1, GK, ATRN, AZGP1, CRISP3, CPN1, NOTCH2, PLTP, ATP11C, RBP4, HGFAC, CD1C, HPX, C1QC, MAN1C1, C1S, APOH, SIGLEC16, CST3, HYI, ITIH4, IGF1, LSAMP, RAB11FIP1, MARCO, FBLN1, APOC3, C1RL, C8G, LYVE1, DEFA1, APOM, KLKB1, ICAM1, SELL, RBM10, CPB2, LUM, CD55, TF, JCHAIN, SLPI, GPLD1, RARRES2, S100A9, CDH23, FCGR3A, PTGDS, COL1A1, SERPINA7, KRT27, PF4V1, KDM5D, APOA4, CFHR3, SERPINA1, CFAP53, C4A, KRT14, DST, APOA2, HPR, KRT71, MBL2, APOL1, ICAM2, ERAP2, PROCR, ANG, ABI3BP, RANGRF, APCS, SDK1, CLU, ALDH1A3, CALCOCO1, C2, F13A1, C4BPB, TGFBI, KRT6B, SYNE1, ECM1, KRT10, EMSY, SI, SERPINA4, SELENOP, BTD, IGFBP7, KRT2, A1BG, A2M, LDLRAD3, WDR36, ORM2, F12, RNF112, ERICH3, C14orf39, CETP, PGLYRP2, LCP1, TTC3, APOA1, LGALS3BP, KRT16, CLEC3B, SERPINF1, CHSY3, C5, HP, KRT5, SERPIND1, HECTD4, MEGF10, ATF6B, ANPEP, GC, FN1, DNMBP, QSOX1, RXFP2, PM20D1, C8B, PI16, PLCH1, APOC1, RCN1, FCN3, KRT25, ZNF800, NEB, CFH, IGL, GSN, CFHR1, APOC4, CFHR2, CFB, PROS1, LBP, SHBG, C1R, HRG, VASN, GXYLT2, IGFBP2, RIN2, PROZ, FGFR1, ITIH2, OCIAD2, LYZ, FBXL4, L1TD1, KYAT3, MINPP1, KRT6A, PON1, OSBPL10, F13B, KRT72, TTN, IGFBP3, C8A, CD14, VCL, IGFBP6, KRT74, IGFBP5, KATNA1, VEGFD, TIMP1, C6, IGF2, LRG1, AFM, SPATA31A1, SPINK5, DSC3, IGFBP4, LPA, PZP, CFHR5, SSBP2, MDN1, ORM1, AMBP, C1QB, HBB, KLHL18, PAK1, VWF, KLHL7, KRABD2, PCOLCE, KNG1, VTN, RNASE1, ALB, ULK2, DCD, GTPBP10, ZMYM6, OPHN1, LCAT, CDH5, SERPINA5, KRT4, SPEF2, MST1, KRT73, JAK1, LTF, CPN2, TTR, PF4, C9, FCGBP, ASAP1, PPM1D, PAK3, FCRL3, GK3, MYBPC3, NCKAP5, IGFALS, TNFSF10, COL6A3, PRG4, FGB, HBD, SERPINC1, FETUB, CFP, C3, CD5L, NAV1, BCAM, PRAP1, PRG2, APOD, APOE, CHL1, APOC2, F11, PKD2, FAN1, ITIH3, DAPK1, C4B, CCDC62, KRT28, CFD, FCGR3B, SERPINF2, KRT6C, ACTL10, GPX3, AHSG, DEFA3, BMP2, SERPING1, APOB, OR2C3, ADIPOQ, STK32A, ITIH1, F2, KRT1, RNASE4, GGH, PPBP, HBA1, COL11A1, CCDC126, CFI, CD44, RETSAT, SAA4, C7, C4BPA, GTPBP1, PLG, AGT, C1QA, USP44, SPATA31A7
